Paper: PMC11688331
Source: Rummagene, which extracts columns of genes from supplementary tables. Genes are given as human symbols even where the study used another organism, and not in the table's order.

Column: Table1.docx-1-Gene
Genes (90): CNTN5 CENPE PPP3CA UXS1 OPN3 JARID2 TLCD4 QTGAL RAPGEF1 NDUFA8 ADAMTS2 PIK3CB ACMSD RGS10 LRIG3 MYO18B MFSD12 SGCD OGFOD3 NR3C2 FHIT RPS6KA2 WDR89 CLIP2 ARHGAP6 NRXN3 MYOCD STXBP5L NIBAN1 GBE1 AGRN LRSAM1 CHD7 DENND1B PTPRM OSBPL10 MUC2 TOX2 EHBP1 UNKL RYR3 LRBA TIPARP TRAF3IP3 ZER1 LNX1 GSTCD CHD1L LRP6 SYNE2 KHDRBS3 GTF2H1 NCAM1 PLCB4 ERBB4 CTBP2 LMTK2 RASAL2 NPM1 PRICKLE1 ADGRL3 COL4A3 XKR7 MYO16 DSTYK TLK2 LRRTM4 TUT4 JAZF1 GRIN2B MYOM3 TENM2 YTHDF2 AFF3 PARVG CHRM3 ABI2 MAPT DDTL ALK TMEM132A FOXP1 RNASET2 PIK3C2A GCC2 IGSF9B FAP EPHA4 KLHL9 TENM4
